Paper: PMC6781723
Gene lists read by software from the paper's tables and supplementary files (Rummagene). Names were converted to human gene symbols, whatever the organism studied; row order is not kept.

Column: ol-18-05-4429.nxml--Gene_symbol
Caption: kinesin family member 20A (KIF20A), aurora kinase A (AURKA) and centrosomal protein 55 (CEP55; **Table II**)  Functional roles of 16 hub genes with ≥43 degrees of interactionOIP5EXO1KIAA0101CHEK1HMMRMELKNCAPGCENPFBUB1CCNA2TRIP13TPX2NUSAP1KIF20AAURKACEP55
Genes (16): CEP55 EXO1 MELK PCLAF TRIP13 KIF20A AURKA CHEK1 HMMR CENPF OIP5 CCNA2 NUSAP1 BUB1 TPX2 NCAPG
